Gene lists read by software from the paper's tables and supplementary files (Rummagene). Names were converted to human gene symbols, whatever the organism studied; row order is not kept.

Genes (58): ACP3, ALPI, CDC14B, CDC25A, CDC25B, CDCA2, CDKN3, DUSP1, DUSP2, DUSP5, DUSP6, DUSP8, DUSP9, ENPP1, ENPP2, ENPP3, FCRL2, G6PC1, INPP1, INPP5B, ITPA, LCP1, MPRIP, MTM1, PDP2, PLPP1, PPEF2, PPFIA4, PPM1A, PPM1G, PPME1, PPP1CA, PPP1CB, PPP1CC, PPP1R12A, PPP1R12B, PPP1R13B, PPP1R16B, PPP1R1A, PPP1R2, PPP1R3A, PPP1R3B, PPP1R3C, PPP1R3F, PPP1R7, PPP1R8, PPP1R9B, PPP2CA, PPP2R1A, PPP2R1B, PPP2R2A, PPP3R1, PPP4C, PPP4R3A, PPP5C, PTP4A2, PTPA, RIF1
Column: supp_jcb.201112112_JCB_201112112_TableS1.xlsx-Sheet1-Table_S1_RNAi-screening_z_scores_for_entire_phosphatase_library_as_plotted_in_Fig_1_F
Caption: Supplemental Material

Genes (60): ACP1, ACP2, ACP4, ACP5, ACP6, ALPG, ALPL, CDC25C, CTDP1, CTDSP2, DOLPP1, DUSP12, DUSP21, DUSP23, DUSP3, DUSP4, DUSP7, DUT, FBP1, FBP2, HACD2, IMPA1, INPP5A, INPP5D, INPP5F, MINPP1, MTMR4, PDP1, PHPT1, PNKP, PPEF1, PPM1B, PPM1E, PPM1F, PPM1L, PPP1R10, PPP1R16A, PPP1R18, PPP1R2C, PPP2R2D, PPP2R3A, PPP2R5C, PPP2R5E, PPP6R1, PPTC7, PSPH, PSTPIP1, PTEN, PTPMT1, PTPN11, PTPN13, PTPN20, PTPN5, PTPN9, PTPRD, PTPRM, PTPRZ1, RNGTT, RRP1B, SGPP1
Column: supp_jcb.201112112_JCB_201112112_TableS1.xlsx-Sheet1-Unnamed_3
Caption: Supplemental Material

Genes (57): CDC14A, CTDSPL, DUSP14, DUSP16, DUSP18, DUSP19, DUSP22, G6PC2, G6PC3, HACD1, ILKAP, INPP5J, LHPP, MPHOSPH10, MTMR2, MTMR3, MTMR6, MTMR9, PDPR, PLPP3, PPFIA1, PPFIA2, PPM1M, PPP1R15B, PPP1R1B, PPP1R1C, PPP1R3E, PPP2R3B, PPP2R5B, PPP3CA, PPP3CB, PPP3CC, PPP4R2, PPP6C, PPP6R2, PPP6R3, PSTPIP2, PTP4A1, PTP4A3, PTPN14, PTPN18, PTPN2, PTPN22, PTPN23, PTPN3, PTPN6, PTPN7, PTPRA, PTPRN, PTPRR, PTPRS, SBF1, SIRPA, SIRPD, TPRN, TPTE, YLPM1
Column: supp_jcb.201112112_JCB_201112112_TableS1.xlsx-Sheet1-Unnamed_6
Caption: Supplemental Material

Genes (49): DUSP10, DUSP11, DUSP15, INPP4B, INPP5E, MTMR12, MTMR8, NDP, PHOSPHO1, PLPP2, PLPPR2, PPFIA3, PPM1D, PPM1M, PPP1R11, PPP1R12C, PPP1R14A, PPP1R14C, PPP1R14D, PPP1R15A, PPP1R3D, PPP1R9A, PPP2CB, PPP2R2B, PPP2R2C, PPP2R5A, PPP2R5D, PPP4R1, PPP6R1, PTPDC1, PTPN1, PTPN12, PTPN20, PTPN21, PTPN4, PTPRB, PTPRC, PTPRCAP, PTPRE, PTPRF, PTPRG, PTPRH, PTPRJ, PTPRK, PTPRN2, SNAP23, STYXL1, TNS2, TPTE2
Column: supp_jcb.201112112_JCB_201112112_TableS1.xlsx-Sheet1-Unnamed_9
Caption: Supplemental Material

Paper: PMC3410419
